Paper: PMC4762593
Gene lists read by software from the paper's tables and supplementary files (Rummagene). Names were converted to human gene symbols, whatever the organism studied; row order is not kept.

Column: v1.xml-Table_1-Gene; v1.xml-Table_4-Genes
Genes (24): SRP72, SH3BGR, HSPA5, CCT2, HTRA1, CASK, ELAVL1, WAS, DAPP1, CHKA, CCDC158, HSP90AB1, MSL1, CCDC85B, WASL, VCP, UBC, UBD, MAGI1, ITSN2, TAMALIN, ITSN1, VCPIP1, CFAP36
